Source: Rummagene, which extracts columns of genes from supplementary tables. Genes are given as human symbols even where the study used another organism, and not in the table's order.

Genes (98): AANAT ABCB6 ADRB1 AFG3L2 AGL ALDH6A1 ANK3 ASF1A BCL2L2 BICDL1 BLVRA CALML3 CBR1 CCL1 CCL11 CD160 CDK20 CDT1 CHI3L1 CHKA CHML CSTF2 CYP1B1 DCLRE1A DHH DIAPH2 DOP1A ELANE ERCC4 ESPL1 EXOG F5 FANCC FGD1 FGF2 FGF6 GADD45G GAP43 GP5 GRK3 GUCY1A1 HHLA1 HIRA HLF HNF1A HSPB6 IFNG IGFBP2 KAT2B KIAA0930 KRT5 LRIT1 LSAMP METTL13 MOG MSH6 MSLN MUC1 MYO16 NCKAP1 NKX3-1 NR2C2 NTSR2 P3H4 PAIP2B PBX2 PCBP3 PLXNA2 POLA1 PRELP PRODH PTH1R RAMP1 RFX3 RPGR SDC3 SEC14L5 SIRPA SLC1A4 SLC25A20 SOX1 SP1 ST7 TMEM106C TNNC1 TOMM70 TRIM44 TSR2 TULP3 UBE2V2 UCHL1 UCP3 VSIG4 ZBTB25 ZFY ZKSCAN5 ZMYM3 ZSCAN9
Column: pone.0168404.s009.xls-Up_regulated-Unnamed_8
Caption: The respective list of up and down-regulated genes was provided in the S4 and **S5**  Genes that are commonly dysregulated among PTSDGSE860, Pre-deploy PTSDGSE63878 and Post-deploy PTSDGSE63878 samples.(XLS)  Click here for additional data file

Genes (99): AANAT ABCB6 ADRB1 AFG3L2 AGL ALDH6A1 ANK3 ASF1A BCL2L2 BICDL1 BLVRA CALML3 CBR1 CCL1 CCL11 CD160 CDK20 CDT1 CHI3L1 CHKA CHML CSTF2 CYP1B1 DCLRE1A DHH DIAPH2 DOP1A ELANE ERCC4 ESPL1 EXOG F5 FANCC FGD1 FGF2 FGF6 GADD45G GAP43 GP5 GRK3 GSTT1 GUCY1A1 HHLA1 HIRA HLF HNF1A HSPB6 IFNG IGFBP2 KAT2B KIAA0930 KRT5 LRIT1 LSAMP METTL13 MOG MSH6 MSLN MUC1 MYO16 NCKAP1 NKX3-1 NR2C2 NTSR2 P3H4 PAIP2B PBX2 PCBP3 PLXNA2 POLA1 PRELP PRODH PTH1R RAMP1 RFX3 RPGR SDC3 SEC14L5 SIRPA SLC1A4 SLC25A20 SOX1 SP1 ST7 TMEM106C TNNC1 TOMM70 TRIM44 TSR2 TULP3 UBE2V2 UCHL1 UCP3 VSIG4 ZBTB25 ZFY ZKSCAN5 ZMYM3 ZSCAN9
Column: pone.0168404.s009.xls-Up_regulated-Unnamed_9

Genes (24): ADH1A AMPH CACNA1G CITED1 COL14A1 COL5A2 DRD3 DST DTYMK HBE1 IL15 KCNN1 LPL LRRC32 ME1 MOBP NAV3 OR2B6 OVOL1 PCYT1B PLK1 PTPRK SERPINE2 SOX21
Column: pone.0168404.s008.xls-Up_regulated-Unnamed_8; pone.0168404.s008.xls-Up_regulated-Unnamed_9
Caption: = 1.0. The respective list of up and down-regulated genes was provided in the **S4**  Genes that are commonly dysregulated among PTSDGSE860 and Post-deploy PTSDGSE63878 samples.(XLS)  Click here for additional data file

Paper: PMC5172609
